Paper: PMC5011782
Gene lists read by software from the paper's tables and supplementary files (Rummagene). Names were converted to human gene symbols, whatever the organism studied; row order is not kept.

Column: 12864_2016_3060_MOESM1_ESM.xlsx-Sheet_1-gene_name
Genes (112): ACP3, ACSL1, ADAM28, ADAMDEC1, ADGRE1, ADGRG3, APOBEC3G, APOL6, BATF2, BCL2L14, C2, C3AR1, CA4, CASP5, CCL8, CD163, CD163L1, CD177, CD300LF, CLEC4D, CMPK2, CORO2A, DDX60, DHX58, DYSF, ENPP2, EPSTI1, ETV7, FAM89A, FBXO6, FCAR, FPR2, GBP1, GCH1, GPR84, GSG1, HERC5, HERC6, HK3, HMOX1, IDO1, IFI27L1, IFI44, IFI44L, IFI6, IFIH1, IFIT1, IFIT2, IFIT3, IFIT5, IL18RAP, IL1RN, IL6, IRF7, ISG15, KCNE1, KCTD14, MAG, MCEMP1, MMP8, MOCOS, MR1, MS4A4A, MS4A4E, MS4A6E, MX1, OAS1, OAS2, OASL, OLFM4, P2RY2, P2RY6, PFKFB2, PLAAT2, PLAC8, PLSCR1, PTGER2, PTX3, PYGL, RAB20, RAB44, RIGI, RIN2, RNF213, RSAD2, S100A12, S100A8, S100A9, S100P, SCIN, SECTM1, SERPINB1, SERPING1, SIGLEC1, SLC2A5, SLCO4A1, SPATC1, SPATS2L, TBC1D2, TFEC, TGM2, THBD, TMPRSS2, TNFAIP6, TREM2, TRIB1, TRPM2, TRPM6, TWIST2, VNN1, VNN2, XAF1

Column: 12864_2016_3060_MOESM2_ESM.xlsx-Sheet_1-gene_name
Genes (99): ADAM28, ADAMDEC1, APOBEC3G, APOL6, BATF2, BCL2L14, C2, C3AR1, CA4, CASP5, CCL8, CD163, CD163L1, CD177, CLEC4D, CMPK2, CORO2A, DDX60, DHX58, DYSF, ENPP2, EPSTI1, ETV7, FBXO6, FCAR, FPR2, GBP1, GCH1, GPR84, GSG1, HERC5, HERC6, HK3, HMOX1, IDO1, IFI27L1, IFI44, IFI44L, IFI6, IFIH1, IFIT1, IFIT2, IFIT3, IFIT5, IL18RAP, IL1RN, IL6, IRF7, ISG15, KCNE1, KCTD14, MAG, MCEMP1, MMP8, MOCOS, MR1, MS4A4A, MS4A4E, MS4A6E, MX1, OAS1, OAS2, OASL, OLFM4, P2RY6, PLAAT2, PLAC8, PLSCR1, PTX3, PYGL, RAB44, RIGI, RIN2, RNF213, RSAD2, S100A12, S100A8, S100A9, S100P, SCIN, SECTM1, SERPINB1, SERPING1, SIGLEC1, SLC2A5, SLCO4A1, SPATC1, SPATS2L, TFEC, TGM2, TMPRSS2, TNFAIP6, TREM2, TRPM2, TRPM6, TWIST2, VNN1, VNN2, XAF1
